Paper: PMC11635780
Gene lists read by software from the paper's tables and supplementary files (Rummagene). Names were converted to human gene symbols, whatever the organism studied; row order is not kept.

Column: main.nxml-Table_3-Gene
Genes (7): LGALS8, FAM20B, COL24A1, COLEC11, LEPROT, METTL18, FCRLB

Column: mmc2.xlsx-Brain_Caudate_basal_ganglia-No_eqtlSNPs_80877
Genes (241): SLC25A34, PDZK1IP1, NAXE, MRPL20, PLA2G5, CCDC190, TYW3, LRRIQ3, ERMAP, DFFB, TDRKH, DRC8, NBPF10, NTPCR, CLCNKA, FLG, HRNR, PHACTR4, ARMH1, MIA3, CACNA1E, ARNT, SLC5A9, CAPN9, LPIN1, WNT3A, NADK, SNX27, TNNI3K, AGL, SRGAP2C, TMEM234, SVBP, CEPT1, MPC2, ATP5IF1, GEN1, RHD, TACSTD2, RHCE, CDC14A, GREB1, RNPEP, RGS1, SH3BP5L, PEF1, SPOCD1, RWDD3, LAMC2, ZNF496, LUZP1, AMY2B, TRIT1, CFAP276, SLC25A24, TPRG1L, DSTYK, ODF2L, ZMYND12, SCNN1D, CCDC181, H3-3A, HMGCL, LRRC39, PRDX1, GBP7, CTSS, BGLAP, ABL2, AGT, CD34, H6PD, CRYZ, TRAPPC12, NUP210L, B3GALT6, MUTYH, FAM131C, AGMAT, CHD1L, ARHGEF19, CNKSR1, KCNJ9, TTC32, RRP15, EPHB2, PRMT6, FCRLB, GSTM3, ERO1B, TRABD2B, STPG1, COL24A1, CPLANE2, TMEM183A, ZNF669, CAPN8, LAMB3, STX6, LDLRAP1, OMA1, PXDN, TMEM63A, RSPO1, OSCP1, LRRC47, DDX59, CIMAP2, MMEL1, RUMY2, FAM20B, SERPINC1, KCNQ4, RERE, IKBKE, DRAM2, KIF17, TIPRL, GPR137B, MNMIP1, WARS2, MORN1, UBQLN4, TSTD1, ZFP69, AMIGO1, NKAIN1, CEP85, MIXL1, KCNS3, GSTM4, ZNF124, HFM1, OR2L2, CDA, COLGALT2, SHISA4, DARS2, SELENOF, COL16A1, CZIB, INPP5B, ICMT, ST7L, GSTM1, EIF2B3, HPCAL4, PNRC2, ALLC, NBL1, HTR1D, BSND, DCST2, MED8, AIRIM, SELL, TESK2, NBPF12, PPIE, SLC1A7, KYAT3, OTUD3, FLVCR1, FAM228B, TMED5, DHDDS, C1orf50, MCOLN3, MUL1, MSH4, METTL18, MAEL, RBBP5, EVI5, IFNLR1, CD46, ATP1A4, EMC1, GORAB, TCEA3, NPHP4, C1orf159, NBPF3, DAP3, TRIM45, BATF3, ADSS2, GSTM2, ROR1, EYA3, GRHL3, GBP3, CCDC30, SPATA1, ATP1B1, PACC1, CCDC163, COPA, ADCY10, COLEC11, MTHFR, ATAD3C, ITGB3BP, LEFTY2, DYNLT5, FAM89A, IGSF8, SELENBP1, OR2T8, VAMP3, CR1, TADA1, ANKRD65, LDAH, ACP6, OR2L13, TUT4, S100A13, SLC44A3, MRPL55, ZNF670, MCOLN2, ARTN, WLS, SCCPDH, MRTO4, FAAP20, ADAM17, LEPROT, MRPL37, FBXO42, ADI1, RPA2, OR2W3, TSEN15, RPAP2, EIF2D, KIAA0040, GSTM5, ALDH4A1, ARV1

Column: mmc2.xlsx-Brain_Amygdala-No_eqtlSNPs_31712
Genes (94): TSTD1, RHCE, H3-3A, PHACTR4, CD164L2, GBP3, METTL18, ZNF695, TDRD5, OTUD3, NPHP4, S100A13, GEN1, LEPROT, COL16A1, FAM89A, RHD, NBPF3, NAXE, MCOLN2, WARS2, C1orf50, DRAM2, ACP6, NBPF1, TTC32, RRP15, SVBP, RWDD3, LDAH, DDAH1, BATF3, AMIGO1, COLGALT2, SCYL3, REN, TUT4, C1orf159, DRC8, LDLRAP1, ATAD3C, TCEA3, MAP3K21, MUL1, CROCC, NBPF10, PPIE, OR2L13, NME7, MTARC1, LPIN1, PADI4, COLEC11, ANKRD65, ALDH4A1, GSTM5, KIF17, ADI1, DARS2, ITGB3BP, TNNI3K, PIGC, SLC71A1, GSTM3, NKAIN1, NTPCR, KYAT3, THEM4, RPS7, PNRC2, KCNS3, CDC7, RPA2, ZNF436, CNKSR1, CAPN9, LAMC2, ARHGEF19, MAEL, ABL2, DSTYK, CZIB, SLC1A7, LRRIQ3, EMC1, ERO1B, CCDC163, PHGDH, CD46, ERMAP, SLC25A24, ZNF124, TIPRL, UBE2U

Column: mmc2.xlsx-Brain_Anterior_cingulate_cortex-No_eqtlSNPs_55117
Genes (162): TTC32, FAAP20, CNKSR1, CHRNB2, MAP3K21, LDLRAP1, TCEA3, ARHGEF19, DNALI1, MCOLN2, ANKRD65, FMO2, DARS2, ZNF124, MROH7, MIXL1, WARS2, ZNF669, PPOX, EYA3, STPG1, HRNR, ST7L, CFAP276, NBPF3, C1orf50, SLC44A3, SDCCAG8, GEN1, B3GALT6, C1orf159, ADI1, CRYZ, MCOLN3, CDC7, MRTO4, PPIE, PSMD4, DCLRE1B, SLC25A34, ACP6, PDIK1L, CD46, MUL1, OLFM3, PNRC2, ANKRD45, PRRX1, CDA, DRAM2, METTL18, OTUD3, COL24A1, DRC8, OVGP1, KYAT3, NTPCR, HYI, GORAB, SNX27, MTARC2, ZFP69, SLC9C2, COLEC11, CCDC190, ERMAP, KIF17, ALLC, ZYG11B, SERPINC1, RWDD3, TDRD5, ZNF496, THEM4, CD52, RNASEL, H3-3A, CREG1, METTL13, ADAM15, UBE2U, LDAH, EMC1, SCYL3, CCDC181, NPHP4, RHD, CFHR1, RRP15, LAMC2, PHACTR4, TUT4, GSTM5, RHCE, LEPROT, FBXO42, SLC5A9, PKP1, DDX59, C1orf174, MAEL, CHD1L, SVBP, PM20D1, MSH4, CASQ1, GSTM1, PADI4, LRRIQ3, FAM89A, NUDC, RPA2, SNRPE, GSTM4, SLAMF8, AGT, COA6, CZIB, HSD17B7, SLC71A1, NKAIN1, THAP3, GSTM3, SLC1A7, OR2W3, TRIM45, MMP23B, CAPN9, TIPRL, ARNT, NAXE, CDKN2C, GBP3, SCMH1, HS2ST1, MORN1, INPP5B, S100A13, DFFB, ABL2, DENND4B, OSCP1, TNNI3K, ARTN, TMED5, CLCNKA, TNFRSF18, TPRG1L, DCST2, LEFTY1, FCRLB, S100A10, NCMAP, CD53, LPIN1, FLVCR1, ITGB3BP, F11R, OR2L13, HMGCL, CCDC163, SNAP47

Column: mmc2.xlsx-Brain_Cerebellar_Hemisphere-No_eqtlSNPs_95093
Genes (289): ZNF124, PTPRU, NBAS, MIXL1, PNRC2, CZIB, B3GALT6, RAB29, ALDH9A1, SLC1A7, NKAIN1, TTC4, ATG4C, GBP3, FAM89A, SLC35E2B, RHCE, CNKSR1, BTBD8, WARS2, EXOSC10, COPA, HEATR1, LYSMD1, EFCAB7, FMO3, SMCP, TUT4, NBPF3, KLF11, L1TD1, VSIG8, ZNF593, KYAT3, ECM1, PAFAH2, C1orf174, RNF144A, TTC32, SVBP, HFM1, MROH7, ATP5IF1, SCYL3, CTSK, OR2L13, DDX59, SNRPE, C1orf226, MAP3K21, QSOX1, LEPR, FPGT, NDUFS2, SEMA6C, CCDC181, OR2L3, TRIM45, OTUD3, CIROZ, ANGEL2, ACADM, FBXO42, MSTO1, MTHFR, NTPCR, AKR7L, AGL, FCRLB, PLD5, CAMK2N1, MSH4, PADI4, BSND, CIMAP2, GSTM3, NBL1, CORT, ZBTB40, CHD1L, S100A2, TMEM183A, DNM3, GREB1, LRRC39, PEX10, LPIN1, DNALI1, CASP9, GSTM5, MPC2, H3-3A, EFNA1, PGBD5, MRPL20, SMIM1, SLC25A34, GABPB2, SH2D5, ARTN, ALG6, TMEM201, TRIT1, ARHGEF19, MGST3, EFCAB14, MRPL37, GNPAT, LAMC1, LDLRAP1, RWDD3, LGALS8, GPX7, VAMP4, EXTL1, MMP23B, CLCNKA, INTS11, METTL18, NHLH1, TADA1, TSEN15, ASCL5, CRYZ, EPB41, ADGRL4, MYOM3, ZNF670, ERMAP, C1orf159, TMEM18, TMEM61, WNT2B, IL22RA1, HLX, SLAMF8, PHTF1, DFFB, TSTD1, GLIS1, TYW3, CCT3, IRF6, NADK, SERPINC1, ACP6, HIVEP3, TPM3, PIK3CD, NAXE, RPS8, PLOD1, CDC7, A3GALT2, GRHL1, CLSTN1, ODF2L, SEMA4A, C1orf50, RAP1A, H6PD, TNFSF18, ZNF697, FOXO6, SCNN1D, DNAH14, NBPF9, DAP3, TAF1B, MKNK1, FLVCR1, DSTYK, CSF1, TNFRSF14, ACBD6, IGSF8, FMO2, JAK1, TOR3A, ARHGEF16, INPP5B, SLC25A24, BMP8B, GORAB, SLFNL1, ZMYND12, CLCNKB, ODR4, DAB1, TRAPPC12, GSTM1, RNASEL, ASAP3, HMGCL, UTS2, F11R, SLC44A5, FAM43B, NDUFS5, ANKRD65, PRKAB2, DDI2, MTARC2, HYI, SNTG2, FIRRM, ITGB3BP, SAMD13, OR2L2, POGZ, TNNI3K, GALNT2, PPIE, THBS3, NPHP4, GPR137B, CCDC163, SYPL2, RAVER2, FGGY, VANGL2, MAGI3, METTL13, PLEKHM2, CLCN6, AIDA, COLEC11, EYA3, TAF1A, PCSK9, NME7, TCEA3, LAMC2, SLC44A3, TXLNA, TP53I3, ZFP69, CDA, TATDN3, PHACTR4, FAM228B, KCNAB2, CCDC18, SNX27, TDRD5, ARV1, TAS1R3, KLHDC8A, CATSPER4, AP4B1, TSPAN2, ROR1, RTCA, AIRIM, PIGC, RAD54L, CRABP2, ECHDC2, DRC8, TRAF3IP3, NSUN4, CD164L2, CEP85, NOS1AP, CD46, LOC124904542, EMC1, EPS15, CROCC, ZNF496, DCST2, AGT, LRP8, RHD, SPATA21, PLA2G5, FABP3, C1orf52, CNN3, FAM20B, DRAXIN, S100A16, DRAM2, TMED5, PPOX, ADAM15, RPA2, ALLC, PCNX2

Column: mmc2.xlsx-Brain_Cortex-No_eqtlSNPs_86223
Genes (270): CD53, MRPL37, CZIB, COP1, CPLANE2, SUCO, MORN1, TCEA3, NME7, CFAP74, NTPCR, PLOD1, NKAIN1, LEFTY2, SLC44A3, ATP1B1, S100A13, GBP3, NBPF9, OBSCN, HRNR, HFM1, PIK3CD, SYPL2, FPGT, PNRC2, CROCC, MROH7, ATP5IF1, FAM131C, CYP4A22, RWDD3, TRIM45, DMAP1, ACP6, RPF1, AIRIM, SEMA4A, MGST3, DNALI1, EMC1, IKBKE, GSTM5, DYNLT5, MSH4, TNFRSF18, ATP6V1C2, GSTM2, ADPRS, LPAR3, OSCP1, F5, COPA, TNNI3K, AK5, ANKRD65, GSTM4, SLC9C2, NUDC, FHL3, SVBP, RNASEL, DDX59, ODF2L, ALLC, FAM89A, TUT4, SCNN1D, CYP2J2, ZNF678, ZNF670, MNMIP1, AGMAT, MUL1, SLAMF8, FAM163A, PODN, KIF17, MAEL, COQ8A, GREB1, TMEM183A, COLEC11, CLCNKA, RAB29, ZNF496, AMY2B, PLA2G5, YARS1, SNX27, ZNF669, RIT1, FAM228B, COL16A1, ADCY10, LDAH, ACTL8, CAPZA1, TSSK3, LDLRAP1, GSTM1, PSRC1, H3-3A, AGL, TRAPPC12, FAM20B, ERMAP, GALNT2, BATF3, FCRLB, NSUN4, NBL1, EIF2B3, BSND, ADAM15, ALG6, DRAXIN, MRTO4, RRP15, CD46, SRGAP2C, PHACTR4, DCST2, CAMK1G, DARS2, CAPN9, TNN, FMOD, C1orf174, ADAM17, RPA2, SLC35A3, LEPROT, UTP25, FGGY, PHLDA3, LAMC2, DRAM2, RAD51AP2, SELENOF, ZNF593OS, GEN1, GSTM3, HYDIN, OR2L13, EVA1B, SLC35E2B, C1orf50, TMEM50A, ARTN, GPR161, CCDC190, SERPINC1, C1orf159, SNAP47, FMO3, TDRD5, MMP23B, CHD1L, ASAP3, LPIN1, ARHGEF19, LEPR, CASQ1, SELENBP1, TSTD1, ITGB3BP, CFAP276, NEXN, SNRPE, GORAB, EYA3, WARS2, OR2W3, EFCAB7, SPATA6, CDC7, ABL2, ARMH1, COA6, MCOLN3, ERO1B, WDR64, RHCE, LRRC39, ALDH4A1, HMGCL, TMEM81, LEFTY1, ACTN2, MCOLN2, TTC32, KIAA1614, OTUD3, HTR1D, AGT, ASAP2, OMA1, TRIT1, MXRA8, USP24, METTL18, NAXE, PDZK1IP1, FAAP20, DFFB, SLC25A24, OVGP1, PM20D1, CHIT1, TIPRL, SLC25A34, RHD, ZMYND12, PPIE, CCDC181, NBPF3, TYW3, LRRC8B, ZFP69, SUSD4, WNT2B, ADI1, CD164L2, NDUFS5, REN, DRC8, SLC1A7, LRRIQ3, IGSF8, CNKSR1, CFAP57, MNDA, VSIG8, EPHA10, ANKRD45, INPP5B, PADI4, FBXO42, POGZ, CEP85, CRYZ, ARV1, KYAT3, MAP3K21, ACBD6, PTGER3, ST7L, DSTYK, TMEM167B, CCDC163, THEM4, NBAS, MTF1, ZNF593, HHAT, SMYD3, ATAD3C, JAK1, ZYG11B, ARNT, COLGALT2, NHLH2, SDCCAG8, MTHFR, NPHP4, CDA, NOL10, ZNF124, DIPK1A

Column: mmc2.xlsx-Brain_Frontal_Cortex_BA9-No_eqtlSNPs_64077
Genes (199): SNAP47, PTGER3, FLG, ZFP69, NADK, KIF17, EYA3, DNAJC11, TRAPPC12, COL24A1, SNX27, ATF6, LCE5A, COPA, CASQ1, NPPA, LAMC2, TNFRSF18, BTBD8, CFAP74, F5, RBBP5, HRNR, ATP6V1C2, HHAT, CFAP57, NBL1, RPA2, TSTD1, PM20D1, FAM110C, ANKRD65, DCST2, GSTM3, OTUD3, AGT, MSH4, LDLRAP1, ZNF697, FAM20B, CHIT1, CCDC181, CDC7, CCDC190, GSTM2, TUT4, EMC1, MRPL20, AK5, KYAT3, TMEM50A, SLAMF8, NKAIN1, CD46, CD53, PHACTR4, PNRC2, PPIE, SLC25A24, COLEC11, LPIN1, ARV1, BATF3, PLEKHG5, MNMIP1, WDR64, DRAM2, HTR1D, TMEM81, TIPRL, CYP4A11, NAXE, GORAB, CAPN9, TTC32, WARS2, TTC22, ACP6, TCEA3, ZNF496, ZNF124, OSCP1, CLCNKA, SVBP, NTPCR, KANK4, METTL18, MTARC2, UBE2U, RWDD3, TRIM45, WNT2B, ZNF670, NHLH2, RHCE, VSIG8, UTP25, CPSF3, JAK1, LUZP1, ITGB3BP, ABL2, OMA1, SCCPDH, PSMD4, PRRX1, TMED5, ERO1B, SELENOF, FAM163A, DRC8, C1orf50, HFM1, AGMAT, UBE2T, SLC1A7, MROH7, DDX59, ALLC, RRP15, NDUFS5, PSRC1, CD52, GBP3, NMNAT2, TATDN3, ATAD3C, TMEM183A, FCRLB, FAM131C, PRMT6, INPP5B, CCDC163, NPHP4, GCSAML, MRTO4, H6PD, AMY2B, MORN1, RNASEL, LDAH, NBAS, MTR, DYNLT5, GBP7, GCLM, RHD, MAP3K21, OVGP1, ST7L, LRRIQ3, GSTM4, NBPF3, ARHGEF19, SLC25A34, CRYZ, CZIB, AIRIM, HS2ST1, MRPL55, MMP23B, H3-3A, DARS2, TNNT2, PPOX, SLC44A3, CNKSR1, PDIK1L, BSND, OR2L13, ZNF669, NOL10, GSTM5, SLC35E2B, LRRC42, TDRD5, GPATCH4, CPLANE2, GEN1, COA6, ATP1A4, LEPROT, GRIK3, CR1, S100A13, AMIGO1, STPG1, MUL1, TNN, PADI4, DFFB, S100A10, CDA, FAM89A, THBS3, MAEL, MCOLN2, ICMT, SUSD4

Column: mmc2.xlsx-Brain_Hippocampus-No_eqtlSNPs_44506
Genes (129): ARNT, IRF6, ACP6, MRPL37, GOLT1A, ZFP69, LDLRAP1, ANKRD65, GSTM3, MSH4, STPG1, KIF17, SLC44A3, CLK2, CD164L2, PHGDH, CCDC163, RHD, TTC32, PRMT6, DRAM2, WARS2, SLC66A1, DRC8, BGLAP, ZNF124, RBBP5, DFFB, RWDD3, SELENOF, EMC1, C1orf174, LRRIQ3, NPHP4, FAM228B, AKIRIN1, PM20D1, TSTD1, HDAC1, H6PD, MCOLN2, NBL1, ERMAP, GSTM5, RHCE, TUT4, NBPF3, ZNF496, CD46, TTC4, OR2L13, SLC1A7, OMA1, TNNI3K, NKAIN1, PNRC2, TDRD5, NDUFS5, TIPRL, RNASEH1, ALDH4A1, COLGALT2, TYW3, ATAD3C, UBE2U, CAPN9, SERPINC1, SELL, NBAS, OR2L2, GEN1, CNKSR1, SVBP, FAM20B, MTR, DDX59, MPZ, SAMD13, COL16A1, AGL, TDRKH, FAM131C, NTPCR, H3-3A, SEMA4A, DCST2, MAEL, SLC25A34, PACC1, ANGEL2, SLC9C2, KYAT3, DSTYK, TRAPPC12, ERO1B, NAXE, ABL2, PPIE, FAM89A, ITGB3BP, METTL18, SNX27, MFAP2, CZIB, NUP210L, OTUD3, EVI5, COPA, SLC25A24, CFHR1, C1orf159, FGGY, LDAH, LPIN1, TCEA3, MORN1, ALLC, EGLN1, INPP5B, RPA2, RRP15, FLG, PHACTR4, FLVCR1, COLEC11, ARHGEF19, C1orf50, GBP3, S100A13

Column: mmc2.xlsx-Brain_Hypothalamus-No_eqtlSNPs_46205
Genes (115): RWDD3, ZNF124, TUT4, SHISA4, GSTM4, SLC5A9, COLGALT2, RRP15, BMP8A, LEPROT, FAM20B, PNRC2, WARS2, SLC25A24, DRC8, COLEC11, ZNF496, CNKSR1, CCDC181, L1TD1, XCL1, ABL2, FLG, CD164L2, OMA1, SSU72, TRIM45, SNRPE, DDX59, TTC32, C1orf50, CLCNKA, MTHFR, ITGB3BP, RHD, TCEA3, THEM4, GABPB2, COA6, EXTL2, TSTD1, GCSAML, PIGC, DRAM2, TIPRL, ARHGEF19, OR2M4, MAEL, EMC1, SLC25A34, DFFB, TCEANC2, TFB2M, ZNF670, ATP1A4, FAM89A, ACP6, C1orf141, NBPF3, FCER1A, LPIN1, PPIE, GSTM5, RHCE, ANKRD65, EYA3, ST7L, TDRD5, MRTO4, KYAT3, OR2L13, LAMC2, ODF2L, S100A10, TNNI3K, RPA2, RGS4, NTPCR, CHD1L, ATAD3C, CEP85, METTL18, FAM228B, ADAM17, AMIGO1, H3-3A, MAP3K21, SLC1A7, DBT, OTUD3, COPA, FGGY, PHACTR4, SLC35E2B, SLC66A1, SERPINC1, NKAIN1, ZMYND12, NAXE, CFHR1, LGR6, S100A13, PSEN2, LDLRAP1, ERMAP, LRRIQ3, LDAH, HRNR, HMGCL, GBP3, GSTM3, LEFTY1, ALG6, STX6, PKP1

Column: mmc2.xlsx-Brain_Nucleus_accumbens_basal_g-No_eqtlSNPs_68421
Genes (193): PDZK1IP1, SLC60A1, COLGALT2, C1orf141, NUP210L, MMEL1, SLC25A34, FAM89A, ADCY10, SMPDL3B, C1orf159, MCOLN3, ZMYND12, OTUD3, ZNF496, NTPCR, CASP9, MXRA8, RPA2, CCDC181, CD46, CC2D1B, TTC4, CAPN8, MPZ, GNL2, DFFB, ZFP69, RHD, DYNLT5, EFCAB7, TUT4, CDA, B3GALT6, ARHGEF19, CEP85, RBBP5, NOL10, COL16A1, CSMD2, KLHDC8A, GSTM3, CLCNKA, GORAB, GLIS1, MAEL, TSEN15, PHLDA3, ALDH4A1, NDUFS5, SLC25A24, LGALS8, MCOLN2, HPCAL4, PMVK, HENMT1, MTHFR, PLA2G5, LPIN1, ADSS2, H3-3A, BROX, DRAM2, MUC1, C1orf50, GSTM5, SLC5A9, CHD1L, CZIB, MUL1, CYP2J2, SLC66A1, TIPRL, LDAH, RWDD3, AGMAT, GSTM1, EIF2D, NME7, EIPR1, ST7L, DRC8, TMED5, DCST2, SELENOF, DSTYK, BSND, RAD54L, AMY2B, ABL2, NPHP4, DDX59, CCDC163, OSCP1, RHCE, RERE, FAM131C, LHX8, KYAT3, NCMAP, PTPN7, ZNF124, TPRG1L, CAPN2, COLEC11, GCLM, HTR1D, MRPL20, ITGB3BP, VASH2, ADI1, PNRC2, EBNA1BP2, MORN1, PHACTR4, OR2W3, INPP5B, NAXE, OR2L13, CCDC190, LCE1E, SCYL3, ANKRD65, KIF17, SLAMF8, MAP3K21, ARNT, MSH4, SNAP47, SNX27, PPIE, SMCP, SLC44A3, AXDND1, CD53, CAPN9, LDLRAP1, STPG1, NKAIN1, FBXO42, PIGV, SERPINC1, LEPROT, NLRP3, S100A13, SVBP, FLVCR1, NBPF3, EMC1, FAM20B, GBP3, PSMD4, SLC1A7, NBPF10, CNKSR1, GSTM4, ATAD3C, MMP23B, TSTD1, SPATA1, HRNR, LRRC39, ODF2L, PM20D1, CIMAP3, MROH7, COL24A1, S100A10, WARS2, BATF3, TTC32, FCRLB, MRTO4, CRYZ, KIF2C, FLG, ERMAP, CDC7, SH3YL1, RRP15, ALLC, FAAH, SHISA4, ICMT, EIF2B3, TRIM58, TRIM45, TCEA3, LRRIQ3, METTL18, TTF2, ACP6, AGT

Column: mmc2.xlsx-Brain_Putamen_basal_ganglia-No_eqtlSNPs_57450
Genes (172): OTUD3, SLC1A7, CD46, DRC8, ITGB3BP, ZNF670, C1orf141, CRYZ, SCYL3, TRIT1, MNDA, WARS2, TTC4, PHLDA3, MCOLN3, RHD, GBP3, GSTM5, DRAM2, LRRIQ3, ZNF124, NKAIN1, GSTM4, GPATCH4, SLC9C2, MORN1, CZIB, MAP3K21, TIPRL, CNKSR1, HTR1D, ZNF683, COLGALT2, MFAP2, COL16A1, C1orf159, ADAM15, BATF3, AGT, AMY2B, BSND, INPP5B, COLEC11, ATAD3B, KIAA1614, DNALI1, RHCE, CCDC181, PKP1, PLD5, VSIG8, MXRA8, GSTM3, SNAP47, CPSF3, METTL18, LPIN1, ABL2, TMEM9, AP4B1, NAXE, SH3BP5L, ZNF496, DARS2, GPR153, STPG1, COL24A1, C1orf174, RAB29, GSTM2, GSTM1, OSCP1, FAM89A, CCDC190, COPA, TNNI3K, EPHA8, KIAA0040, FAM131C, AGL, CAPN8, OVGP1, USP33, ACP6, ROR1, SELENOF, GBP7, EFCAB7, AMIGO1, HFM1, MPC2, S100A13, MAEL, LDLRAP1, NDUFS2, RRP15, LEPROT, DDX59, DFFB, KISS1, OR2L13, TMEM183A, PACC1, RPA2, ARHGEF19, EPHB2, GREM2, SLC25A24, GORAB, EYA3, ALDH4A1, NTPCR, HAX1, B3GALT6, NBPF3, ARNT, NBL1, UROD, ASTN1, SVBP, LRRC39, TTLL10, ERO1B, RWDD3, ALLC, KPNA6, SLC25A34, PNRC2, STX6, C1orf50, KYAT3, PM20D1, CAPN9, MRPL20, CROCC, MCOLN2, NCMAP, ERMAP, TTC32, DSTYK, SRSF10, ATAD3C, ACOT11, MUL1, TUT4, TMEM81, LAMC2, HRNR, KIF17, PHACTR4, PDZK1IP1, LDAH, EMC1, SLC44A3, MAP3K6, TSTD1, SPRR2A, NDUFS5, PLA2G5, CLCNKA, CEP104, TRAPPC12, NEGR1, PPIE, FLVCR1, ANKRD65, CCDC163, RUMY2, H3-3A, MSH4, DCST2, IKBKE

Column: mmc2.xlsx-Brain_Spinal_cord_cervical_c-1-No_eqtlSNPs_36094
Genes (114): MYBPHL, NPHP4, CLCNKA, GBP7, DRAM2, CROCC, ZNF124, RHD, AMIGO1, OR2L13, SLC25A34, PTPRU, CDC7, LDAH, CDCA8, NTPCR, ADSS2, RGS7, WARS2, GSTM4, GBP3, ASAP2, SLC35E2B, ST7L, TUT4, TTC4, ATAD3C, PSRC1, MED8, FAM228B, RRP15, LRRIQ3, SLC1A7, KCNJ9, DNAJC6, RHCE, CAMK2N1, TNNI3K, ERO1B, ANGEL2, ODF2L, ARTN, NBPF3, PACC1, PLCH2, MUL1, CZIB, SYT14, NDUFS5, URB2, LDLRAP1, OTUD3, PRDM16, PPIE, ACP6, ITGB3BP, DHCR24, RWDD3, ZFP69, SORT1, OMA1, S100A13, MTF1, OLFM3, FLVCR1, TIPRL, HFM1, TTC22, GSTM5, DBT, C1orf50, MFAP2, CAPN8, PRMT6, SLC44A3, KCNQ4, SLAMF7, MAST2, GSTM3, CNKSR1, SHISA4, DRC8, ANKRD65, SVBP, THEM4, SV2A, COL16A1, SDCCAG8, H3-3A, TSTD1, HRNR, SERTAD4, HAX1, CRYZ, FLG, ALKAL2, TTC32, STPG1, GMEB1, LPIN1, CLCA2, PPT1, AGTRAP, MMACHC, C1orf174, NAXE, DNALI1, PRXL2B, S100A10, PM20D1, AKIRIN1, RPA2, PNRC2, NKAIN1

Column: mmc2.xlsx-Brain_Substantia_nigra-No_eqtlSNPs_25624
Genes (85): CDC7, APOB, ZFP69, ARNT, RRP15, KIF17, H6PD, NBPF3, DRC8, NFIA, CAPN9, H3-3A, LDLRAP1, CSF1, GSTM5, CAMK2N1, NAXE, ADSS2, LDAH, KYAT3, CAPN8, SNX27, NTPCR, CD46, ARHGEF19, SDHC, ITGB3BP, EMC1, EIF4G3, PRMT6, CROCC, OTUD3, ANKRD65, SNAP47, TCEA3, GSTM3, ATAD3C, SYT14, OMA1, ZNF281, FLVCR1, SLC25A34, GGPS1, NKAIN1, RWDD3, ZNF124, OR2L13, LRRIQ3, SVBP, PSRC1, COA6, PNRC2, ACP6, TNNI3K, SLC1A7, RAB29, RPA2, BTBD8, PM20D1, C1orf50, QSOX1, COLGALT2, AKIRIN1, AMIGO1, RHD, TTC32, WARS2, PPIE, CLCNKA, CNKSR1, NPHP4, CASP9, PHGDH, TUT4, RHCE, ZNF672, CORT, CRYZ, OR2L2, GBP3, TTC4, DRAM2, EFNA1, COLEC11, S100A13
